Source: Rummagene, which extracts columns of genes from supplementary tables. Genes are given as human symbols even where the study used another organism, and not in the table's order.

Genes (7): ACTB, EFNB1, GAPDH, GGCT, GPBP1L1, RHPN1, SOX4
Column: 11689_2022_9427_MOESM1_ESM.docx-1-Gene
Caption: the Bioconductor package [39] developed for the open-sourced software environment R (www.R-project.org) (Supplemental Figure **1**)  Additional file 1: Supplemental Figure 1. RNA degradation plots showing 5’-3’ mean intensity levels for all 24 arrays revealing a similar slope across all samples without any major outliers as a result of 5’-3’ degradation. Supplemental Figure 2. Principal component analysis (PCA) of all 24 arrays for the unique expressed probe sets that remained after culling for annotation, multiple probe sets and MAS5 calls. Twenty-two arrays grouped together with FASD5_1 and FASD2_5 showing a distinct expression pattern which skews and distinguishes them from the other arrays due to non-technical variance. These arrays were excluded from further analyses to avoid skewing the group means due to variance unrelated to experimental factors. Supplemental Figure 3. 3D PCA plot of expression post normalization via RMA after exclusion of FASD5_1 and FASD2_5 revealing the unsupervised organization of the 22 remaining samples. Supplemental Figure 4. Box plots of GeneChip Rhesus Macaque genome array expression data for all 24 arrays after RMA normalization. Supplemental Figure 5. Histogram of p-value distributions for Alcohol divided into 20 bins with each bin representing 0.05 units. The distribution shows a distinct and sharp increase in the 0-0.05 bin indicating that Alcohol as an experimental factor resulted in a higher number of differentially expressed genes than would have been predicted under the null hypothesis. The black shaded bar represents the most frequent bin within the distribution. Supplemental Figure 6. Histogram of p-value distributions using Age as a main effect divided into 20 bins with each bin representing 0.05 units of distribution. The distribution shows a distinct and sharp increase in the 0-0.05 bin indicating that Age as an experimental factor resulted in a higher number of differentially expressed genes than would have been predicted under the null hypothesis. The black shaded bar represents the most frequent bin within the distribution. Supplemental Figure 7. Histogram of p-value distributions for the interaction between Age and Alcohol divided into 20 bins with each bin representing 0.05 units. The distribution shows a flat distribution indicating there is no evidence for a generalized genome wide interaction effect between these two experimental factors. The black shaded bar represents the most frequent within the distribution. Supplemental Figure 8. Correlation of log2 expression intensity and -delta Ct values using ACTB to normalize expression values. GBPB1L1 strays from the trend line implying that it may have amplified a target region not represented by the probe set. Supplemental Table 1. Mean intensity/expression levels (log2) and mean variance for all 11,512 mRNA for all four groups involved in this study. Supplemental Table 2. Primer sequences used for qRT-PCR amplification of selected genes taken fr [...]

Paper: PMC8934503
